Source: Rummagene, which extracts columns of genes from supplementary tables. Genes are given as human symbols even where the study used another organism, and not in the table's order.

Genes (6): PARP4 OGG1 MUTYH PARP1 APEX1 XRCC1
Column: ol-13-06-4641.nxml--Gene
Caption: pathway (33,34). All SNPs had a minor allele frequency of >0.1 in Caucasian populations (**Table III**)  Selected single-nucleotide polymorphisms and detailed information on the corresponding base and amino acid exchanges as well as MAFAPEX1MUTYHOGG1PARP1PARP4XRCC1

Paper: PMC5452988
